Gene lists read by software from the paper's tables and supplementary files (Rummagene). Names were converted to human gene symbols, whatever the organism studied; row order is not kept.

Genes (34): ABL1, ABL2, ACVR1, ACVR1B, ACVR2A, ACVR2B, ACVRL1, AKT1, AKT2, AKT3, ALK, AXL, BLK, BMPR1A, BMPR1B, BMX, BRAF, BRSK1, BRSK2, BTK, BUB1B, CAMK1D, CAMK2A, CAMK2B, CAMK2D, CAMK2G, CAMK4, CAMKK1, CAMKK2, CDC42BPA, MAP3K5, NUAK1, PTK6, TNK2
Column: MD-016-D4MD00579A-s001.pdf-1-Unnamed_1

Genes (47): DAPK1, DAPK2, DAPK3, DCLK2, DDR2, DMPK, DYRK1A, DYRK1B, DYRK2, DYRK3, DYRK4, EEF2K, EGFR, EIF2AK2, EIF2AK3, EPHA1, EPHA2, EPHA3, EPHA4, EPHA5, EPHA6, EPHA7, EPHA8, EPHB1, EPHB2, EPHB3, EPHB4, ERBB2, ERBB4, FER, FES, FGFR1, FGFR2, FGFR3, FGFR4, FGR, FLT3, FRK, FYN, GRK2, GRK3, MAPK1, MAPK15, MAPK3, MAPK7, PRKDC, PTK2
Column: MD-016-D4MD00579A-s001.pdf-3-CSK

Genes (40): EIF2AK1, GRK5, GRK6, GRK7, HASPIN, HCK, HIPK1, HIPK2, HIPK3, HIPK4, IGF1R, INSR, INSRR, IRAK1, IRAK4, ITK, JAK1, JAK2, JAK3, KIT, LCK, LIMK1, LIMK2, LRRK2, LTK, LYN, MAP3K1, MAP3K10, MAP3K11, MAP3K9, MAP4K2, MAP4K4, MAP4K5, MAPK10, MAPK8, MAPK9, MAPKAPK2, MAPKAPK3, MAPKAPK5, MARK1
Column: MD-016-D4MD00579A-s001.pdf-4-GRK4

Genes (41): MAP2K1, MAP2K2, MAP2K4, MAP2K5, MAP2K7, MAP3K2, MAP3K21, MAP3K3, MAPK13, MARK3, MARK4, MASTL, MATK, MELK, MERTK, MET, MINK1, MKNK1, MKNK2, MST1, MTOR, MUSK, MYLK, MYLK2, MYLK3, NEK1, NEK11, NEK2, NEK3, NEK4, NEK6, NEK7, NEK9, NLK, PAK1, PAK2, PAK3, STK24, STK26, STK3, STK38L
Column: MD-016-D4MD00579A-s001.pdf-5-MARK2

Genes (31): DSTYK, MST1R, PAK5, PAK6, PASK, PBK, PDK1, PHKG1, PHKG2, PIM1, PIM2, PIM3, PKN2, PKN3, PLK1, PLK3, PRKCA, PRKCG, PRKD2, PRKG1, PRKG2, PRKX, PTK2B, RET, RIPK2, RIPK4, ROCK1, ROCK2, ROS1, RPS6KA1, RPS6KA2
Column: MD-016-D4MD00579A-s001.pdf-6-PAK4

Genes (47): NTRK1, NTRK2, NTRK3, NUAK2, PLK2, PLK4, RPS6KA4, RPS6KA5, RPS6KA6, RPS6KB1, RPS6KB2, SGK1, SGK2, SGK3, SIK1, SIK2, SIK3, SLK, SRC, SRMS, SRPK1, SRPK2, SRPK3, STK16, STK17A, STK25, STK33, STK39, SYK, TAOK2, TAOK3, TBK1, TEC, TEK, TGFBR1, TGFBR2, TLK1, TLK2, TNK1, TSSK1B, TSSK2, TTBK1, TTBK2, TTK, TXK, TYK2, TYRO3
Column: MD-016-D4MD00579A-s001.pdf-7-RPS6KA3

Genes (11): FLT1, FLT4, KDR, MAP3K20, VRK1, VRK2, WEE1, WNK1, WNK2, WNK3, ZAP70
Column: MD-016-D4MD00579A-s001.pdf-8-ULK2

Paper: PMC11528321
